Gene lists read by software from the paper's tables and supplementary files (Rummagene). Names were converted to human gene symbols, whatever the organism studied; row order is not kept.

Genes (49): APOBEC2, MUSK, MYO7A, SLC1A7, CACNA1S, NRL, PDE6A, TSPAN11, NTN3, SYK, CHRNA1, ERAP2, MYOG, DAND5, MXRA5, GABRA5, SMIM36, SLC38A5, NLRP13, SHISAL1, RAPSN, PRRX1, UTS2R, SPTBN5, CYP2W1, CAV3, ARHGAP9, LIF, RXRG, SLC16A14, MSN, SLA, GUCA1C, KCNF1, TNS3, CORO2B, CACNA2D4, SPDEF, RBP3, PRPH2, SCARA3, MSI1, C4orf54, GGT5, PALMD, SLC6A17, RD3, DOCK8, GUCA1B
Column: 13046_2022_2530_MOESM2_ESM.docx-0-Unnamed_0
Caption: tyrosine kinase and MSI1 (Musashi1) as the most cancer-relevant genes (Fig. 3C, Supplementary Table S**2**)  Additional file 2: Supplementary Table S2. The top 50 genes most significantly downregulated by the combined JQ1-PAN treatment in HD-MB03 cells

Paper: PMC9650837
